Paper: PMC8044807
Gene lists read by software from the paper's tables and supplementary files (Rummagene). Names were converted to human gene symbols, whatever the organism studied; row order is not kept.

Column: fgene-12-594250.nxml--Gene
Caption: NRS at 6–12 months with p-values for the LASSO selected variants are provided in **Table 2**  Genetic variants and risk alleles with regression coefficients included in the determination of polygenic risk score for prediction of chronic post-surgical painPRKCADRD2ATXN1KCNJ3CACNG2KCNJ6KCNK3
Genes (7): KCNJ3 ATXN1 PRKCA KCNK3 DRD2 CACNG2 KCNJ6
